Paper: PMC6975549 (part 4 of 11)
Gene lists read by software from the paper's tables and supplementary files (Rummagene). Names were converted to human gene symbols, whatever the organism studied; row order is not kept.

Column: pcbi.1007607.s010.xlsx-Stomach-Unnamed_0
Genes (2046): PEA15, NEURL1B, CNN3, OPN3, PREX1, MLKL, C2CD4A, CRISP3, NSUN7, PNMA3, PPBP, PABPC4L, GSDMC, PADI2, NPTX2, CRYAB, MEDAG, IRX5, ABTB3, PLPP1, RNASE6, DOK7, GSAP, ZNF853, DERL3, IVNS1ABP, ANXA6, RAB26, CYP2B6, MAP2, CSAG1, MYT1, ALPP, PTPRM, PCDHB14, CD1C, PTGR1, CCNE2, ADORA1, PCDHB2, SACK1E, CRB2, FAM20C, NT5M, PWWP3B, RGS7, NDN, ST3GAL6, KBTBD11, CES4A, AGT, ADCY5, PNPLA3, PKIA, KHDRBS3, CXCL13, HTRA3, TMPRSS11E, E2F7, ALDH3A1, RGS2, CYP11A1, C4BPA, TMC4, PRRT4, SLC25A48, SLC7A7, MGMT, SPINT1, CDO1, ATF5, OSCAR, SELENOM, CXCL5, DNALI1, ADH1C, QPRT, CXCL14, CXCL8, SLC1A3, ADCY8, GFOD1, SPINK2, MDK, PCSK5, LMX1B, IGFL1, SLC6A15, SPINT2, ADGRB2, BMPR1B, CD1D, DEF6, LOX, SCNN1B, IL1R2, PRSS8, WNT6, MINPP1, PDLIM1, SEMA3B, GKAP1, H2BC11, KLRG2, SFTA2, ID1, SACK1A, SAMD11, GJB1, CLDN10, GUCY1B1, UBE2E3, FOLR1, CLEC2B, GNA15, PTPRZ1, FAM110B, ZNF469, SLC26A3, BCL11B, EPHB6, HOMER3, CFAP90, RAPGEF5, GNAI1, FAM171B, SDC2, PRKCB, PIPOX, SCGB1A1, CXCL9, ACKR1, ADRA2C, HCAR1, SPDEF, DUSP4, ADGRL3, STEAP1, C6orf141, BEX2, SOX5, NDFIP2, CSTA, THBS2, SFTPB, NUP62CL, IL24, PIP, S100A4, IRX1, ATP1B2, GRIA2, HAPLN2, FN1, ADCY1, DCN, FKBP10, EMP1, WLS, C1S, SCARA5, ABRACL, SP5, GAL3ST3, TMEM121B, CILP, GINS1, KLF2, ADAM12, PBK, MSN, LMO1, SNCAIP, DNAL1, DMRTA2, CALHM6, MAN1A1, GLMP, SERPIND1, IDO1, DMBT1, ETV7, SYT1, B3GALNT1, TUBA4A, CNTN1, SELENOP, TUBB6, STEAP1B, PPP3CA, S100A2, AEBP1, CHST11, CHIT1, RCAN1, KIF21A, CT83, CNIH3, TIAM2, SYNM, MYLK, HLA-DQA1, DNAAF3, BIN2, KCNJ15, APLP1, RNF130, CDH10, PDZRN4, KIF5A, LY6G6C, GABRG2, FGF1, COBLL1, BCAN, PUM3, CFI, ENPP4, PPM1N, PAG1, ERRFI1, CALB2, PDLIM3, PTPRR, SST, HLA-DPA1, SHISA2, CRABP2, HSPA1B, ARID5B, PNMA2, PRR15L, COL28A1, MIB2, LCP2, NES, ANXA13, MCHR1, LILRA5, TMEM218, ERBB3, CITED1, DUSP10, SERPINB1, TF, SRPX, PLAU, ASS1, ROS1, ZNF83, PHACTR3, MFSD6L, RASEF, PKP1, GATA2, SULF2, IER5L, FBXL16, CCN1, PRR18, AGR3, CEMIP2, NOP56, PHLDA3, SFRP2, KCNIP3, CEACAM5, SGCE, ICA1, P2RY12, NOL4, SUSD2, CEL, CFP, CDKN2C, MLLT3, PDPN, MYL9, KLK5, CD36, RTL8C, IGF2BP3, STMN4, NAP1L5, ARHGEF19, RAET1L, SAMD8, SULT1B1, SPINK4, B4GALNT3, HOXA7, TSPAN7, NPW, ZNF773, ADGRG2, LRP4, CTSE, VSTM2B, IRS2, SH3RF3, PLS1, SPMIP5, TMCC2, ITGAL, SLC38A3, PARP8, KLK11, COL4A5, SRGN, MBP, FXYD7, SLC22A3, APOBEC3A, NETO2, CYRIA, MICAL1, GTSF1, HS6ST2, PLEKHS1, VIM, GSTO1, OCIAD2, KCNK15, MAG, PLAGL1, HYI, PTK7, STOX2, CLIP4, FCN1, FCMR, LIFR, NR2F2, BNC1, NTS, NTRK3, ROBO2, MNDA, CEBPD, NAPRT, RARRES2, PLAC8, CLDN18, ITGB6, PDIA3, CEP15, FZD8, CMBL, TIGAR, CA8, LY6E, COL14A1, ELAVL2, CPE, GALNT14, S100A16, ALDH1A1, PLN, TCEAL2, IL20RB, TMEM151A, TSPYL5, NAALADL2, ARHGEF5, GINS4, LILRB2, BAMBI, GPC3, BHMT2, GSTP1, HBB, TNN, PMP2, CPB1, TNFAIP8, NME5, LTB, SLC35F2, SUSD3, SYCP2, SOSTDC1, PSD3, BRINP2, LRRC55, ANK3, ACADL, APOL3, FRMD5, CXCR4, LAMP5, CLDN16, KRT4, ILDR1, DNER, SERPINB6, TENT5A, KIAA1549L, RPL18A, RORB, CYP3A5, SELP, COMP, SYT4, GRIA3, PLS3, GADD45B, NMU, AKNA, UPK1B, TBX21, HENMT1, SLC27A2, CCK, PNOC, KCNN3, COL9A3, SLFN11, CAPN2, VLDLR, ZNF560, WFDC2, SMOX, S100A11, SPRY2, PDLIM4, STK33, SGK1, SIGLEC7, GDPD5, PCDHB10, FREM2, S100B, HMOX1, CDHR5, CRYM, AOX1, SIRPG, GLIPR1, CHST4, CDH17, MAOA, CAMK2N2, SPARCL1, SPRR3, SPAG4, STC2, IL7R, COLGALT2, TRIM22, CA9, INPP1, PRRX1, RASGRP1, ETNPPL, PDE6B, EMP2, NTRK2, KRT7, BSPRY, EBF1, ARG2, PKP3, CCNI2, CD38, FAM20A, MNX1, DIPK1C, SERPINA5, DPP4, PPARG, CCDC6, HDDC3, SLC1A2, CHST6, IL3RA, GREM2, TCN1, ROPN1L, NAP1L2, GJB6, FCRL5, TMEM184A, TLCD4, TENM2, TMEM200A, TEX30, PEBP4, FAR2, PXMP4, RBCK1, IL1A, CPXM2, CD69, POU3F2, SESN3, SDC4, SCN3A, BEX4, SLC35G2, POF1B, BIRC3, AMOT, SPX, FGG, ZNF750, FERMT1, REG4, CPPED1, AQP11, CASQ1, AK3, PNMA8A, CEACAM7, PLEKHB1, NNMT, SLC7A5, SMPD3, RAB32, FEZ1, OTUD1, MT1F, OXGR1, TPBG, FMN2, APOA1, SLC3A1, COL1A1, CAV1, TMT1B, ELK3, DSP, CXADR, ALDH1A2, CDC42BPG, APOD, NANOS1, FUCA1, FAM131C, EPHA4, ABCG2, CLEC11A, KCNN4, KRT19, CYB5A, PSTPIP2, ST6GAL1, LGALS3, FRZB, LXN, PLA2G10, CXCL6, OXTR, LRRN1, CRLF1, FGFBP1, FES, ABCC2, ALOX15B, MAF, MUC6, CDKN2A, TSPAN12, SLC16A4, ZNF626, PLEKHG4B, ARHGAP32, BASP1, ACTA2, CDKN3, GEM, GALNT5, LMO7, LHFPL3, FGD6, ST8SIA6, F2RL2, HEPACAM, BBOX1, BMP4, COL1A2, ARHGAP36, NR0B1, APOH, SLC15A1, NEURL1, SERPINB7, MICU3, BATF3, EFEMP1, GALNT13, RGS16, CXCR6, CST6, CAPN6, ZNF423, GPR87, BHLHA15, NGEF, DCLK2, FAM149A, IL1B, UCP2, MAP7D2, THBS1, HSPA2, TCEAL3, ZNF703, PVALB, OMD, FOXC1, FNDC1, LDHB, ID2, SLC25A18, BCAR3, MN1, NKAIN1, STK32A, TM4SF1, HSD17B2, CIART, SNCA, DYNLRB2, IFI30, LIPH, TIMP1, PIGR, PRODH, BEX1, ID3, SLC6A11, THBD, MT2A, CLDN4, SDR16C5, LGI4, SAMD5, XDH, BTBD17, FMO2, BCO1, GSTA4, RTN1, NAV3, SH3BP5, THNSL2, PTGER4, PLEKHG1, MUC1, TMEM45B, BPIFB1, CLGN, FOXA3, ANKRD1, MGLL, FGB, GFAP, ADGRB1, EMP3, ADM, EFR3B, COX7A1, SAMD9, GPR19, PLA2G2A, IGFBP6, GSTA2, MYOZ1, C3, NANOS3, AKR1B10, VCAM1, STAT4, GSTA1, F3, IL13RA2, USH1C, CHST10, BRINP3, NGF, PTH1R, TRIB3, SFTPA2, RARRES1, CALML5, LRRN4CL, SMOC2, HOMER1, ASPNAT, BANK1, SLC26A9, ISG20, RORA, CYP2C9, DNAJC12, NME4, TNFSF10, ATP1A2, E2F5, DNAJA4, CRISPLD1, NUDT11, NQO2, CASP4, SLC15A2, SACK1F, DENND2D, P4HA2, TJP2, CCL28, FASN, CACNG6, HPD, CYSTM1, ZNF738, ZNF600, PLEK2, PCSK1N, ISL1, OLFM1, TUSC3, DYNLT3, SCGB2A1, LRRC4, ADCY4, COL9A2, CAMP, COL7A1, SEZ6L, SCD, KCNJ16, CTH, DKK1, CDKN1C, RAB38, RASL11A, PCSK9, TSPAN33, INA, OBP2B, FOXA2, FDCSP, ARX, BARX1, GMFG, IER3, CHI3L1, PTN, PSAT1, CDHR1, GABBR2, RHOD, C1RL, TMEM35A, TSPAN1, ITIH2, LY96, DHX32, NUPR1, ELL2, RNASE2, GLT8D2, FOXF2, ERBB2, NALF1, LGMN, SLC28A3, MYCN, PSMB9, PRSS12, S100A8, MEIS2, PCYT1B, CLDN3, NDRG4, NCAM2, STC1, WIF1, SPRR1A, EXOC3L2, DRC11, ORM2, BMPR2, SRPK3, EPB41L2, GALNT15, ACE2, KLHDC7A, FST, TENM3, UCHL1, ME1, STAC2, HLA-C, ATCAY, ADGRG7, PYROXD2, STOM, SPINK1, NKD2, FOXF1, ASH2L, SSTR1, HSPA1A, CYP1B1, KIF20A, MCAM, EBP, FMOD, LGALS4, PANK1, CCL8, BCAS1, CABYR, FOXG1, METRNL, MAN2A1, OMG, GYPC, HTATIP2, TDRD9, HEY1, PYCARD, SH3BGR, CPNE8, TMEM270, EMILIN1, SLC16A11, BRF2, NTNG2, SOBP, CA12, CCDC74A, SLITRK3, PTGFR, TRPV2, REG1A, C7, B3GALT2, MAGEA1, SLC16A3, CPLX2, HOXA9, CLU, CIMIP1, KRT14, YPEL4, COL11A2, NPR3, SMOC1, RDH10, LTBP2, CXCL12, CD68, PROSER2, RAPGEF4, CCL21, ENKUR, RAB31, TPSAB1, PPP2R2C, ACP5, ACKR3, MSR1, GLIPR2, TMEM171, KRT5, ANKEF1, IGF2BP1, PMAIP1, HERC5, HOXB2, MTHFD2, TES, ID4, TTPA, CC2D2A, SPRR1B, IRX3, FAM167A, PAQR8, CXXC5, CTSW, MAPK8IP1, IRX4, AGR2, ATP13A4, IGSF3, NMNAT2, ADGRF1, TNNT1, KRT20, EVA1C, IL2RA, CFH, SULT2B1, CALY, CORO2B, SLAMF7, ETV5, IGLL5, ETS2, MGST3, CLCN4, ENPP5, CIDEC, REC8, KCNMB4, RAB15, DUSP6, DOCK11, APOC1, TANC2, ALB, KLF15, ANKRD35, ACP3, CST5, ADGRL2, PLPP2, SPTSSB, MS4A15, PAK3, MEST, IL17D, ODAM, LBP, PDGFD, CFD, ALDH1L2, OLIG2, ZG16B, TNFRSF11B, GPRC5A, PEG10, NELL2, NLGN4X, FGF9, EPN3, PROS1, MEGF11, SPOCK1, MGST1, NT5E, DAPL1, COXFA4L3, EFHC2, RNF112, GPX7, EDARADD, PLAA, C2CD4B, COL11A1, HGFAC, DPYSL4, COL17A1, SERPINA6, TYRP1, ADAMTS2, SC5D, CACNA2D3, LRRC32, ACSM5, LRP2, KISS1, CAPN8, METTL22, MACROD2, DDIT4, TFF3, GPT2, MANSC1, TRPS1, IGF2, PDE8B, PARM1, LDLR, CAAP1, C5orf46, THRSP, HOXC4, SPAG6, PGM5, GRB10, PCOLCE2, BMP7, SLC44A1, FABP4, SLAIN1, UCN2, CAPSL, KLK6, GIMAP2, SLC20A2, RIPPLY3, HSPG2, VGLL3, TCF21, DHRS2, KCNK2, TSPAN2, GMDS, TRIP13, CLDN1, KCNB1, FBXO32, JUP, BPIFA1, PPL, HOPX, CYP17A1, SYNE4, FADS1, NAPSA, SHD, ACTN2, TIMP4, MT1M, BCHE, TMSB4Y, SCUBE2, TMEM163, APBB2, H2BC12, ZNF518B, CCL19, GPR37, SCGB3A1, IGFBP1, MUC4, CEACAM1, CCL20, VSIG4, AQP3, MLPH, SPATC1L, GATA3, PENK, LPL, BRINP1, NKAIN4, RTP4, GBP1, GPX2, CDC42EP3, SIX3, MOB3B, SFRP1, POSTN, STAT6, FERMT3, ITGB5, ARSL, COL22A1, CD163, SLC30A1, GSN, DLGAP1, GSC, CYP26A1, SERPINA11, MACIR, SERPINI1, PRNP, RTN4RL1, HSPA4L, TNFRSF10D, RAB11FIP1, AKR1C2, SCGB2A2, APLN, PDX1, SELENBP1, ALDH3B2, GNG4, MACROH2A2, TRIM9, NNAT, CAVIN3, PGAP4, CHST8, TAGLN3, IGFBP2, CD9, DRC9, NRXN2, POPDC3, MFAP4, NPM3, P4HA3, FAM107A, CMTM8, SPNS3, DEFB1, PLA2G3, ZDHHC8, MCEMP1, RRAGD, LUM, HABP2, SLC43A1, FAIM2, ABLIM1, CALML3, LPAR6, LMO2, PIR, ELF3, RFX5, GSDME, RGS10, SKAP2, CTSZ, RPS4Y1, NICOL1, LTF, ENKD1, VEPH1, FHIT, KRT15, MX1, MPPED2, PTPRN2, CPAP, KRT23, TMEM108, ZNF521, COL6A3, ECHDC3, MUC13, ITGB2, CRYBG3, AKR1C3, SHISAL1, SLPI, NPY1R, TGIF1, SOX9, ADAM23, POU2AF1, PLBD1, FAM3D, TENM4, SLFN12, TMTC1, RAB39B, CD96, AQP1, MYEOV, XYLT1, ZNF268, MESP1, TUSC1, CYP4F11, CD44, TCEA3, RNF128, SPARC, SPDYC, SLC26A11, RGMA, CMKLR2, PRAME, PADI3, ANTXR2, BMP2, MUC5B, PDGFRA, GGT6, MFAP2, ZNF300, HSP90AA1, AQP9, ARHGDIG, PLEKHO1, CCR7, PDZK1IP1, DOK5, VSTM2L, LYZ, GNG3, AOC1, ERP27, ALDH1A3, HMGCS2, SLC7A2, PTGES, KBTBD12, AMBP, CCN2, NPY, RASGEF1A, RIPK4, FAP, SLC14A1, PIEZO2, PITX1, RXRG, OASL, ARHGDIB, EYA1, PTGS2, VSIG1, GABRE, CLPSL1, IGDCC4, GRB7, LYPD1, KIF4A, SMAD1, DHRS9, PRELP, TEAD4, EOMES, MAGEH1, LCN2, MSLN, CD14, CREB3L3, ARHGAP24, CLDN2, CCND1, NINL, BEX3, HTRA1, MOCOS, FADS3, CUX2, STEAP4, CSF3, EDNRB, MTARC2, SACK1D, ENO2, TBX3, EGR1, CCL2, IFITM3, SORBS2, CDC42EP5, F2RL3, ATL1, GFRA1, LRRC3B, KCNQ3, AMPH, SNX10, PTPRK, GFPT2, FABP7, REG3A, GZMB, AQP4, CYP4B1, SLC7A3, TCL1A, FHOD3, MAP1A, MT1E, MTARC1, TMEM190, FAM111B, MOK, MT1G, KLK12, VAV3, A2ML1, AARD, DNM1, TRPC6, SLC60A1, KLK10, PLPP3, ERAP2, LTO1, PRSS21, UGT2B7, ATP6V0A4, PTGER2, HSD17B8, PIMREG, IGF2BP2, SOCS2, UGT2B15, CTNND2, VSIG2, SERPINB4, KLK3, COLEC12, SYNGR3, SLC16A6, ALKAL2, FXYD3, TM6SF1, SOX8, ZSCAN31, SYBU, LGALS8, CDH1, PHGDH, TMEM156, CRABP1, NKAIN2, ALDH2, G0S2, CLIC6, DLL3, CPA3, PLXNA2, GLOD5, PCP4, CHMP4C, RFLNB, CHPT1, GBE1, IGFL2, PKIB, FUT6, RPL22L1, PHYHIPL, ARHGAP18, MAGED1, BAIAP2L1, MMP13, ARL9, RERGL, KL, CSF1R, PMEPA1, PTER, KPNA7, EDN1, JAKMIP2, PIM1, ANTXR1, SAA1, MMP3, FAM89A, HSPB8, NTM, TSPAN13, TMPRSS2, NDP, CENPV, HOXB13, TMPRSS4, CAPG, PCDHB9, ABCB1, TNC, CYP27C1, EGFR, CKMT2, C12orf56, ENPP2, BCL2A1, TDRP, RELN, ERICH5, KCNMA1, NRGN, IGSF21, SEMA6D, BEX5, CAB39L, SPON2, INHBB, MUC21, H1-2, TMEM158, PDE7B, S100A6, GABRP, POU5F1, PRAC1, PLA2G4A, CAPN9, JCHAIN, RAB20, CLCA2, TFF2, KRT6A, CACNG7, CCDC181, ACTL10, CILP2, GAP43, TMEM98, TGM2, SALL4, TIMP3, ACKR4, CADPS, TGFBR3, TFF1, SIX1, PPP1R1B, ACSS1, FOS, RHOV, CHST9, FGL1, ATP8B1, DNAJC15, POMC, PDGFC, LOXL1, LAPTM4B, SMIM24, MYEF2, FAM174B, PROCR, FGFR3, MARCO, SCGB3A2, H2BC5, CDHR2, NEFH, PCYOX1L, SPHK1, SAMD13, NUDT10, TAC1, TRPM4, KCTD14, MID1IP1, GAS1, MXRA5, NEXMIF, H4C8, KANK1, PRDX2, SLC6A1, TMEM176B, CTSK, SLFN13, PLA2G4F, MRPS26, CST1, CORO2A, FLT3, CA11, ANXA3, STRA6, DPYSL3, GRIK3, MTCL1, CSRNP3, CYBA, CST2, LARP6, HAPLN3, SORCS3, SEPTIN11, COL3A1, S100P, CD83, ZNF415, TRIP6, IL20RA, ACTG2, CHRDL2, NUPR2, TK1, CNN1, VTCN1, ELOVL2, CX3CR1, GALNT3, TREM1, BTG3, P3H2, ESM1, PI15, NDNF, TNS4, NCAN, PPP1R14D, MT3, PRSS1, B2M, GHR, MMP7, PGC, IFI44L, BAALC, KLK4, CAMKV, SLITRK2, CLC, MYOF, CDH26, NLRP2, MATK, VAMP8, C6, STK26, GSDMB, SERPINF1, MLLT11, ESRP1, AZGP1, MKRN3, S100A7, SLC17A4, PLP1, PLPP4, SIGIRR, GPR160, ADGRA1, KLHL13, EPSTI1, SLC34A2, ADGRL4, SULF1, HPR, VCAN, ELAPOR1, SLURP1, MPZ, COL15A1, SCGN, MCOLN2, MFAP5, NRN1, DSG3, OPCML, PIGT, HSPH1, TFAP2B, WT1, CST7, ANPEP, GULP1, GLYATL2, MAMLD1, LHFPL6, GZMA, GP2, KCTD12, POPDC2, HHEX, SLC18B1, UBE2E2, TMEM97, SUCNR1, MUCL1, SERPINE2, ADAMTS1, ASTN1, MOXD1, MCTP2, PLOD2, PJVK, CXCL1, ZNF883, NME3, CARD11, HMGA2, VGF, RBP4, COL23A1, KLF5, LRRN2, SCN4B, CFAP300, CEACAM6, ADSS1, LIMCH1, SHOX2, ALPG, TESC, FIBCD1, COL2A1, NAT1, PLK2, EVA1A, ZC2HC1A, CTHRC1, SLC4A4, PLAT, PRR15, SLC30A2, SALL1, SLC6A8, VEGFC, FGR, HRH1, GAL, S100A10, CTTNBP2, PTGFRN, SERPINB3, BCAT1, ABCC1, PAPSS2, S1PR1, BPIFB2, BLNK, ZIC2, ALDH5A1, SQOR, OLFM4, HGD, MT1H, RAC3, PID1, GATM, SLITRK6, TNIK, IL17RB, ENHO, FLNC, DNASE2B, ABCG1, EGFLAM, POU3F3, PPP1R3D, CADM2, PYY, EDN2, CHADL, PSD2, PJA1, RPP25, EEF1A2, HOXD10, THY1, LGR5, CDH18, PTGDS, CP, EVI2A, SFTPA1, LTBP1, LAD1, RBP5, TNFSF11, COL10A1, QPCT, GRP, PPP1R14C, C1orf116, NKX3-1, CPVL, DLK1, SLC22A17, SLC38A11, WNT11, CD2, NCCRP1, COL4A1, HSBP1L1, SH3BGRL, MAMDC2, BACE2, ROR2, RETREG1, CXCL2, FRMD3, OLIG1, TFRC, CKS2, TNNI3, NRXN3, LILRB4, TENT5B, RRAS, SCNN1A, CFL2, H4C3, KIF12, RERG, RAMP1, TMEM47, PITX2, RAB17, MME, SCG5, ACER2, FAM162B, CYTL1, TWIST1, PLAAT4, TTR, C19orf33, MAL2, HSH2D, SHROOM3, NTN1, RND2, BST2, SDHAF3, PCK1, ENDOD1, SLC12A7, ALDH3B1, MYH7, TMEM100, MMP11, S100A14, GNG12, SEMA3A, SNCG, TM4SF4, HBQ1, LCK, HES5, UGT8, PYGL, TFPI2, TTK, HPCA, IDH2, ST6GAL2, PXDN, SERPINB5, SLC38A5, GALNT7, MPEG1, HOXD13, SLC27A5, MB, CD40, C4BPB, PALLD, DCBLD2, SOX21, MAPT, CD55, C9orf40, THBS4, REN, GPR143, HMCN1, DDIT4L, RAB25, FKBP1B, GREM1, DSG2, HYAL1, KIF26A, PRKD1, MXRA7, ANXA10, DEPTOR, ANGPT2, IFI16, EMILIN2, GALNT6, DPP6, CD99, MMP10, CMTM3, TIMP2, FGF19, ICAM1, CST4, DNAH5, TTBK1, FOCAD, PCDH9, RASSF10, GDPD2, ITGA2, STMN2, ALCAM, ALOX5AP, GALM, F10, CACNG4, TDRD7, DLX5, PRXL2A, SCRG1, TLX1, GRIA4, FLRT3, RHOBTB3, CCL11, ALDOB, MAP3K5, DES, IPCEF1, IFIT1, LRRN3, KLK7, MDFIC, FILIP1L, TP63, ASPA, PRTFDC1, SERPINA1, CDA, GADD45G, FAM43A, GPM6B, HAPLN1, CD302, GOLGA8A, PLA2G5, SCG2, COL12A1, CTSB, ELOVL6, CTSC, RGCC, WNK3, CISH, CCND2, ACOT4, LHFPL4, KCNS3, RAB3C, SLC35F1, TPX2, TMEM200B, FAT1, KIF1A, FABP3, GLI3, NRCAM, PLA2G1B, EPCAM, DIRAS2, FABP6, NAV1, PTAFR, ST6GALNAC2, EMX2, CLIC3, HES4, BIN1, MAL, PGR, KRT6C, CLDN6, TCEAL5, PLLP, SOWAHD, PRRX2, RAB34, CA2, GBP6, KRT86, LGR6, NQO1, TFPI, TRIB2, UGT2A3, SPRR2D, DUSP23, TPST2, NECTIN3, GLB1L2, ST6GALNAC5, DUSP5, HPGD, TM4SF18, CHST2, MAFB, PTPN13, CD200, SCN3B, IGFBPL1, ICAM3, KLK8, PPP1R9A, COCH, AIM2, MUC15, CARMIL3, ETV4, GDF15, ERVMER34-1, ST6GALNAC1, CD3D, TMOD1, LY6H, SORL1, TMEM139, ASTN2, FBXO2, TMSB15A, NPTX1, ITGB8, GMPR, GBP5, LGALS1, STXBP6, OSR2, PCDH19, CYP24A1, JARID2, GATA4, SCGB1D2, AK5, PRKCZ, NID2, IFI6, KDM5D, MESP2, KRT13, GOLT1A, LRMDA, ADRA2A, SLC27A6, SLC6A17, POGLUT3, RAET1G, SYTL2, SNAI2, ARL14, MAGEA4, RCOR2, GLDC, GJB2, PRSS3, SLCO4A1, CXCL3, GBP2, CCR2, ENTPD3, LPXN, LAPTM5, SIM2, SBSPON, STMN3, GRPR, MT1A, ITGBL1, HPN, A2M, AADAC, STAR, ADA, TMPRSS3, MAP6D1, ISM1, C1R, CCDC160, MMP9, CHGA, HLA-DRB5, MMP1, PROM2, SPP1, APBA2, ERCC6L, ADGRG6, TMEFF2, WDR72, C1QL1, GPRC5C, PDIA5, MAP1B, SNAP91, TMEM45A, EIF1AY, LAMA1, RPL39L, CADM3, CFTR, PTPRD, SLCO4C1, VNN1, GOLGA7B, HSD11B1, DTX4, KRT6B, KLK1, CCL13, CMTM5, TRIM29, SELL, ABCC11, PPP1R3C, GPD1, APOBEC3B, FAM133A, PLPP7, SYNDIG1, FBN3, SFTPD, OLR1, LMO3, KIFAP3, AKR1C1, LRRTM3, FERMT2, CABLES1, TMEM132B, MSX1, ITM2A, TSPAN8, HRCT1, GPX1, ABCA12, IGFBP3, C12orf75, ELF5, RNF157, PI3, SEMA5A, LPAR3, TGFBI, CCN5, ULBP2, LRG1, CCDC184, S100A9, PLXND1, TUBB2B, MGP, TXNRD1, RBP7, RNF175, SLC1A1, CDH4, TEKT2, CMTM7, UBE2C, TACSTD2, NMB, IL2RB, VXN, BEGAIN, PLIN2, SLC7A4, SPOCK2, ZP3, BHLHE22, GPNMB, SERPINA3, GPM6A, LRRC17, FBP1, GGT5, NOTUM, OLFML3, KCNK5, LARGE1, ASPHD1, IL4I1, IFI27, SLC6A12
